Paper: PMC11760944 (part 1 of 2)
Source: Rummagene, which extracts columns of genes from supplementary tables. Genes are given as human symbols even where the study used another organism, and not in the table's order.

Column: 41598_2025_86694_MOESM1_ESM.pdf-3-Unnamed_1
Genes (8): ABCB1, ARHGEF28, ESRRG, NEDD4L, POU2F1, RAPGEF6, WWTR1, YES1

Column: 41598_2025_86694_MOESM1_ESM.pdf-73-Gene
Genes (47): ADAD1, AKAP13, ANTXR2, ARHGEF28, ATP10A, BRAF, CDH6, CHRM3, CHST9, CREM, DCN, DOCK10, ESRRG, EYA1, FOXP2, GCKR, GPC6, GPR68, HACE1, HGSNAT, HNF4G, IRF2, ITSN2, KCNIP4, KCNT2, MECOM, NEDD4L, PABPC4L, PCDH7, PDE8A, PLS3, PLSCR5, POU2F1, PRRX1, RAPGEF2, RAPGEF6, RUNX1, TMTC2, TRPS1, UHMK1, VAV1, WIPF1, WWTR1, YES1, ZFHX3, ZFHX4, ZFPM2

Column: 41598_2025_86694_MOESM1_ESM.pdf-74-IFLTD1
Genes (51): ADGRF3, ADHFE1, BCAS3, CCDC146, CCDC85A, CDC73, CDH18, CHM, CNMD, DLGAP1, DYNLRB2, EPHA7, ETV3, FHIP1A, GRM8, IRF6, KCNIP1, KLF12, LGR5, LRIG2, LRRC4C, MAGI1, MCTP2, MLIP, MMP2, NELL2, NINJ2, PDE4DIP, PDHA2, PDZRN3, PDZRN4, PRR20A, PTPRQ, PTPRZ1, RAF1, SAXO4, SCAF8, SEMA6A, SFRP1, SKAP2, SLC33A1, SLC35F3, SLC38A2, SNX6, SOX5, SYT11, TBX22, TENM2, UBE3C, UGGT2, ZNF507

Column: 41598_2025_86694_MOESM1_ESM.pdf-75-ARID1A
Genes (46): ADAM9, AGBL1, ALKBH3, BRINP3, CEP85L, COL4A5, DIRAS2, DNAJC11, ELK3, FST, GALNTL6, GLIS3, HACD2, HHEX, IFTAP, ISL1, KIAA1217, KTN1, LAP3, LRP6, LSAMP, MAST4, MIER1, MPZL1, MTIF2, NEDD9, NRXN1, PABPC5, PCDH10, PIK3C2G, POU2F2, PPARG, PRICKLE2, PSMD7, PTEN, RAPGEF1, RAPGEF4, SEMA3D, SLF2, SNX14, TECRL, TRIT1, USP25, UTS2B, VCPIP1, WAPL

Column: 41598_2025_86694_MOESM1_ESM.pdf-76-SH3RF3
Genes (51): AGBL3, ARMH4, ASTN2, ATXN1, BARX2, BBS12, BTG1, CCDC178, CDH8, CLCN3, COG6, DPRX, DRAM2, DUSP10, DUSP3, FASLG, FRMD4B, GATA6, GDAP2, GTF2E1, HAO1, HMBOX1, HMHB1, HSF2, IL1RAPL1, LCORL, LHX8, MBD5, MCTP1, NAV3, NBAS, NENF, OTUD1, P4HA3, PDZD2, PIAS1, PKIG, PROM1, RASGRF1, SCAMP1, SGMS1, SHOC1, SLC6A15, SMIM13, SRSF4, TCF7L2, TCP11, TMPRSS15, VPS13B, ZFAND5, ZNF618

Column: 41598_2025_86694_MOESM1_ESM.pdf-77-DYRK2
Genes (45): ABTB2, ACIN1, ACTL7B, ADGRF1, AKIRIN2, ANKRD28, ARID1B, CAMK2G, CBX5, CCSER1, CD38, CEP295, CSGALNACT1, DTNA, DYM, ELMO1, ERCC6L2, FAT2, GOT2, GPR156, LMO7, MBOAT1, MNAT1, MYSM1, P4HA1, PAIP2B, PAPLN, PCDH17, PGAP1, PURG, PUS7L, RAI1, RBMXL2, RNF8, ROCK1, SAMD4A, TFAP2D, TMEM229A, TPH2, TRERF1, UBE2D2, ZCRB1, ZNF438, ZNF608, ZNF804A

Column: 41598_2025_86694_MOESM1_ESM.pdf-78-KLHL12
Genes (49): ACTBL2, AMOTL1, ARL6, BCKDHB, BHLHE40, CDH9, CDK8, CDKAL1, COL24A1, CSK, CYLC2, DOK6, EPHX1, FGFR1, FOXB2, FRAT1, GAREM1, GLG1, GPRIN3, HSPB1, IQCH, KLF5, KRIT1, KRT18, LCP1, LPAR1, LRP1B, MAP4K5, MED1, NLN, NR2C1, OLFML2A, OXR1, PHLDB2, PLPP3, PRRC2C, QPCT, RBM19, RGS5, RREB1, SLC25A33, SMG9, SP4, TAF2, TMC1, TMTC3, TXNDC16, UBE2E2, ZBTB20

Column: 41598_2025_86694_MOESM1_ESM.pdf-79-CCDC102B
Genes (49): ABLIM1, ADGRB3, AHCY, AHCYL1, ALX1, C1orf105, CGGBP1, DLG1, DSC3, ELF3, EOMES, EPHA8, ERP27, FAM3C, FBXO15, GPM6B, GPNMB, HDX, JCHAIN, KALRN, KCNK2, KRT34, MTHFS, NAA50, PCARE, PCDH20, PITX2, PKHD1, PYDC2, RAB11FIP5, RBM46, RORB, RYR2, SEMA3C, SERPINB3, SLC24A2, SPATA6, SYBU, TMEM196, TMEM38B, TOX3, TPST1, TSN, VDAC3, YPEL5, ZCCHC24, ZFAND3, ZNF536, ZNF695

Column: 41598_2025_86694_MOESM1_ESM.pdf-80-SND1
Genes (46): ABI1, ABI3BP, ADAMTSL1, ADAMTSL3, AHR, ALG10, ALG9, ANXA10, AR, ARL8B, ARPP21, CACNA1E, CAVIN4, CIAO2A, DNAJC3, DOCK6, EIF4G2, ENC1, ERCC3, GABRA5, GALNT10, IGDCC4, KCNH8, KLHL14, MARCHF6, MCPH1, MTX2, NAT2, NEGR1, NHSL1, PMS1, RAP1GDS1, RLF, ROBO1, RSBN1L, SBF2, SEL1L, SEMA3A, SOX6, SPIRE1, TASOR, TCF7L1, TPRKB, UGP2, YTHDC2, ZNF708

Column: 41598_2025_86694_MOESM1_ESM.pdf-81-TAF1B
Genes (49): ADGRL2, AKAP6, AMY1A, ANK3, ARHGAP32, CCDC14, CTDSPL, DEFB121, DENND4C, EN1, ETS1, GLI3, GRIN2A, GSG1, HABP2, INTS9, IPO5, IRF2BP2, KIZ, LSM14A, LYZL4, MEFV, MOSMO, NAV2, NIBAN1, NPAS2, PAQR3, PASD1, PDLIM1, PIK3R5, PIP4K2A, PKD2L1, PLA2G4A, PRPF38A, PSMD12, PTGER3, RAPGEF5, RGMB, RNF180, S100A2, SCLT1, SLC6A7, SOBP, TMED7-TICAM2, TRIM62, TTC14, VAPB, ZNF217, ZNF559

Column: 41598_2025_86694_MOESM1_ESM.pdf-82-AADAC
Genes (47): ADGRV1, ALPL, ANK1, AOX1, BCAT1, BCLAF1, BLTP1, CASK, CPSF2, DCTN4, DISP1, DOCK7, EBF2, EPB41L2, FRK, GABRA2, GALNT8, IL1RAPL2, KCND2, KRAS, KSR2, LRRIQ1, MAP7D2, MCF2, NOX4, NUPR2, OSBPL8, PAPSS2, PCDH15, PDS5A, PIWIL2, PRB2, PTPRU, RAB28, SLC36A4, SLC37A2, SPCS3, SSBP2, STAT4, TENM3, TEX26, TLE4, TMEM248, ZFP37, ZIC1, ZMYM4, ZNF107

Column: 41598_2025_86694_MOESM1_ESM.pdf-83-RHOT1
Genes (44): ALG13, ANGPT1, BMP8A, C3orf38, CARMIL2, CDH10, CNIH3, CNTN3, COPZ2, COQ7, CRIM1, CXCR4, CYTH1, DCBLD2, DGKB, FBXW7, FIGN, FRMD4A, FSTL5, GRIA4, GRM5, GTF2F2, ITPRID2, LRRC8D, MAPRE2, MYO16, NCAM2, NXT1, OR4L1, OR5H2, PAM, PHF21A, SATB2, SERGEF, SMC2, SMO, SRL, SUCNR1, TES, TFAP2C, TFPI, TNFRSF11A, TSPAN11, ZCCHC12

Column: 41598_2025_86694_MOESM1_ESM.pdf-84-PKIA
Genes (50): ALG14, APOB, APPBP2, ARAP2, ASB17, ATF6, BBS9, BCHE, BRIP1, CD59, CDH13, CECR2, CNTNAP2, DCAF12, DNAJC13, DUT, EDIL3, ELP2, EMP1, GALNT2, GCFC2, H2BC5, MLLT10, MLLT3, MRPS30, MYO5A, NOVA1, OR2K2, PIEZO2, PLXNA4, PRKAA1, RBL2, ROR2, SCAF11, SERTAD2, SETD4, SMARCA2, SPATA17, STAC3, STEAP1, TNFSF18, TRIM29, TRIO, TXNDC8, ULK4, WIPF3, WWP2, YTHDF3, ZBTB8B, ZNF680

Column: 41598_2025_86694_MOESM1_ESM.pdf-85-NFXL1
Genes (50): ABI3, AFG1L, ALDH3A2, ANP32E, APTX, ATP11B, BANK1, BEX3, BNC2, BRAT1, CACNG7, CHST6, CSNK1G3, DAPK1, DCUN1D1, DIS3L, DPP6, EYA4, FBXL7, GCNT2, GLUD2, GNG7, GPC5, GPR176, GPR85, HEY2, IRAK1BP1, KCNA7, KCNN2, MAML3, MGST2, NBEA, NLRC4, NR2C2, PACSIN2, PAK6, PGA5, PRPF18, RBFOX1, REV1, RNF217, SLC35F4, TCHH, TMPRSS6, TRAM1L1, UNC5D, ZBTB38, ZEB1, ZNF660, ZNF692

Column: 41598_2025_86694_MOESM1_ESM.pdf-86-UFM1
Genes (38): ACER3, ACTL8, ADAMTS18, ADARB1, AIPL1, ARIH2, ASCC3, CD1C, CRY1, DPYSL2, FAM234A, FMO2, GRM3, GSX2, HGF, IGSF8, IPO11, KCNG1, LDLRAD3, LRATD2, MEF2A, MNS1, MPHOSPH8, MYOT, PLBD1, PPP1R2B, PRKCH, PRR23A, QKI, RADX, ROBO2, SEMA3E, SLITRK6, SNX2, SPMIP3, TNIK, UCP2, VGLL3

Column: 41598_2025_86694_MOESM1_ESM.pdf-98-Unnamed_2
Genes (16): BRAF, CDH2, CLDN25, FAF1, GPC6, ICA1L, KRT23, KTN1, MCF2, NEDD4L, NEDD9, NRG2, PLS3, SNX2, SOS1, SOX6

Column: 41598_2025_86694_MOESM1_ESM.pdf-99-Unnamed_3
Genes (12): ATP11C, CDKN2C, KRT40, LUZP4, PLEKHA7, PURA, SMIM13, STK11IP, SUCLG1, TGDS, USP28, WDR12

Column: 41598_2025_86694_MOESM1_ESM.pdf-100-PB
Genes (48): ADAD1, AKAP13, ANTXR2, ARHGEF28, ATP10A, BRAF, CDH6, CHRM3, CHST9, CREM, DCN, DOCK10, ESRRG, EYA1, FOXP2, GCKR, GPC6, GPR68, HACE1, HGSNAT, HNF4G, IRF2, ITSN2, KCNIP4, KCNT2, LMNTD1, MECOM, NEDD4L, PABPC4L, PCDH7, PDE8A, PLS3, PLSCR5, POU2F1, PRRX1, RAPGEF2, RAPGEF6, RUNX1, TMTC2, TRPS1, UHMK1, VAV1, WIPF1, WWTR1, YES1, ZFHX3, ZFHX4, ZFPM2

Column: 41598_2025_86694_MOESM1_ESM.pdf-100-CRISPR_1
Genes (50): ACTL6A, ARL17A, ASH2L, ATP6V0C, CAPZA1, CAPZB, COPB1, DEFB131A, DENR, EEF1A1, EEF2, ENO1, GABPA, HNRNPU, KCNJ16, KPNB1, LSM2, MAPK1, MASP2, MOCS3, MRPL57, NAA30, NIP7, NUTF2, POLR2I, POLR3H, PPAN, PRPF38B, RBMX2, RBX1, RPL10, RPL32, RPL37, RPL6, RPL7A, RPL8, RPS11, RPS15A, RPS18, RPS19, RSL1D1, SNRPF, SNU13, SS18L2, TCOF1, TPT1, TUBG1, URB1, VOPP1, ZNF207

Column: 41598_2025_86694_MOESM1_ESM.pdf-100-dCAS9_2
Genes (48): AARSD1, ABLIM2, ACP6, ACVR2A, ADORA1, AKR1B1, ANKRD29, AP4B1, APBB1, ARHGAP6, ARHGEF1, ARHGEF2, ARHGEF5, ATL1, ATP10A, B4GALNT2, BCAP29, BCAR1, BCAR3, BCAS3, BCL7C, BRI3, BRINP1, C11orf21, C14orf39, C19orf18, C9orf50, CA12, CA3, CCER1, CCND2, CDR2, CEP63, CGB8, CGNL1, CHID1, CHN2, CHST15, CNR1, COA3, COL25A1, CPEB1, CPLX2, CRB2, CST5, DAG1, DCAF7, ZSWIM9

Column: 41598_2025_86694_MOESM1_ESM.pdf-101-SNX6
Genes (49): ADGRF3, ADHFE1, BCAS3, CCDC146, CCDC85A, CDC73, CDH18, CHM, CNMD, DLGAP1, DYNLRB2, EPHA7, ETV3, FHIP1A, GRM8, IRF6, KCNIP1, KLF12, LGR5, LRIG2, LRRC4C, MAGI1, MCTP2, MLIP, MMP2, NELL2, NINJ2, PDE4DIP, PDHA2, PDZRN3, PDZRN4, PRR20A, PTPRQ, PTPRZ1, RAF1, SAXO4, SCAF8, SEMA6A, SFRP1, SKAP2, SLC33A1, SLC35F3, SLC38A2, SYT11, TBX22, TENM2, UBE3C, UGGT2, ZNF507

Column: 41598_2025_86694_MOESM1_ESM.pdf-101-POP7
Genes (52): ANKRD49, ARMC7, BEX1, CIAO2B, CTNNBL1, CTU2, CUL1, DCPS, DDX42, DYNLL1, ELP5, FCF1, H3-3B, HSD17B10, HSPA8, KDSR, MTA3, OCM, OR5K3, PCBP1, PCF11, PDAP1, PEX39, PIGW, PMF1, POLR1B, POLR1H, POLR3K, PPP2CA, PSMC2, RAE1, RPL13, RPL30, RPL38, RPS21, RPS27A, RPS5, SAE1, SART3, SBDS, SNRNP200, SNRNP70, SUPT6H, TBCA, TFAM, TSR1, TUBGCP3, UTP18, UTP4, YY1, ZFHX3, ZPR1

Column: 41598_2025_86694_MOESM1_ESM.pdf-102-DDX11
Genes (49): DNASE1L2, DTX3, DYRK3, EFNA1, EGFR, EIF4EBP2, EPAS1, FGD1, FGF17, FGF8, FICD, FOXJ1, FOXO4, FSD1, GAB2, GABRQ, GBE1, GCK, GCNT1, GLIS3, GPR35, GSR, HDX, HMGXB3, HOXB4, IER3IP1, IFNGR1, IGF1R, INHBA, IQGAP3, ISLR2, ITGA9, ITGB3, ITGB5, JUN, KCND1, KCTD20, KIAA0040, KRAS, LAMP5, LPAR1, LPAR5, LRRC10B, LYPD2, MAGEB6, MAP3K11, MDK, MECOM, MEIS2

Column: 41598_2025_86694_MOESM1_ESM.pdf-103-SOX5
Genes (48): AGBL1, ALG2, ARID1A, AURKA, BRINP3, CCNA2, CHORDC1, CWC25, DDX41, DIRAS2, DNAJC11, EIF2S2, ELK3, FCGR1A, GALNTL6, GLIS3, HSPD1, ISL1, KIAA1217, KTN1, LSAMP, MED21, MIER1, MPLKIP, MTIF2, NEDD9, NRXN1, NUCLEOLIN, PCDH10, PFDN6, PIK3C2G, POLR3B, PPARG, PSME3, RAPGEF4, RBM48, RPA3, RPAIN, RPS9, SEMA3D, SNAPC4, SNX14, TRIT1, UFD1, USP25, UTP14A, WDR55, ZMYND8

Column: 41598_2025_86694_MOESM1_ESM.pdf-103-RANBP1
Genes (28): ANAPC7, ARL2, BUD31, CCDC73, CDAN1, CDC45, COX6B1, DGCR8, EIF1, EIF3H, EIF6, EXOSC5, EXOSC8, GTPBP4, HDAC3, HYPK, NOC4L, PES1, PSMA6, PSMB3, RAB1B, RBBP5, RFC5, RPL13A, RSL24D1, SKP1, TSLIG1, USP1

Column: 41598_2025_86694_MOESM1_ESM.pdf-104-MGAT3
Genes (52): MLLT6, MMRN2, MRFAP1, MRPS35, MSRB3, NBL1, NEFM, NEIL3, NEK5, NFS1, OSBPL1A, P2RY1, P2RY8, PABPC5, PAK5, PBX1, PBX2, PCDH7, PDCD4, PHB1, PHC2, PLEKHG5, PLXDC2, PPDPF, PRKCE, PROM1, PSMF1, PYGO1, RAB42, RAPGEF1, RASGRF1, RASSF5, RHOG, RNF223, RNF41, RNF6, RPS16, RRAS2, SEBOX, SHB, SIGIRR, SLC19A2, SLC25A20, SLC2A3, SLC32A1, SNED1, SNX13, SOCS6, SPHK1, SSC5D, STAT4, STAU2

Column: 41598_2025_86694_MOESM1_ESM.pdf-105-PFDN4
Genes (52): ACTR6, ANAPC1, BCAS2, CEBPZ, CFHR4, CNIH4, CNPY2, CTU1, EIF5, ELAC2, ERICH4, EXOSC1, FAM185A, FARSA, GCSH, GINS2, HAUS1, KRTCAP2, MAX, MCM3AP, MFAP1, MIX23, MRPL36, MRPS18C, NBR1, NRF1, OR5AR1, PDRG1, PGP, POLR1A, POLRMT, RAN, RBMX, RFC3, RPL36, RRP1B, SERAC1, SMIM3, SNRPG, SPTLC1, SRCAP, STX18, TAF1C, TARS1, TMEM243, TOR1B, TRIAP1, TRMT6, VN1R2, VPS13D, XPO1, YPEL1

Column: 41598_2025_86694_MOESM1_ESM.pdf-106-TAPBP
Genes (29): ARHGAP42, LDB3, TAS2R19, TCEA2, TCF7L1, TEAD4, TFAP2C, TFEB, TMEM129, TMEM26, TNFRSF1B, TNNC1, TNRC18, TOR3A, TRIB1, TRIM65, TRIM7, TUT4, TYW1, UBE2E3, VKORC1, VMA12, VSX1, WNT7A, ZFHX4, ZNF582, ZNF704, ZNF747, ZNF83

Column: 41598_2025_86694_MOESM1_ESM.pdf-107-ATR
Genes (49): ACTL6B, ANKLE2, ASNS, ATP5F1B, ATP5ME, BRAT1, CFAP298, CHKA, DNAJC17, FANCM, GINS1, GLRA1, GTF3C1, HAUS5, HCFC1, HELZ, HORMAD2, KIAA0586, LSM11, MMS22L, MYC, NSMCE3, NUP58, OVGP1, PABPN1, PADI4, PDCD7, PPP2R3C, PPP4C, PRPF38A, PRPF6, PSIP1, RBM39, RPP21, RPS6, SAFB, SFSWAP, SMC5, SMG1, SPC24, SUZ12, TDO2, TICRR, TIMM29, TOMM22, TSLIG3B, U2AF1, UBA52, ZNF513

Column: 41598_2025_86694_MOESM1_ESM.pdf-109-Unnamed_0
Genes (19): ARHGEF19, ARHGEF3, ARHGEF9, FBXO5, GNA15, GPR119, GPR161, GPR52, MOS, NGEF, P2RY8, PAK1, PAK3, PLEKHG3, PLEKHG5, PLEKHG6, RAF1, RASGRP4, TNFAIP1

Column: 41598_2025_86694_MOESM1_ESM.pdf-109-ORF
Genes (31): ASCL2, ASCL4, EBF1, ETS2, ETV1, FOXA3, FOXP3, GCM2, GPR101, GPR132, GPR35, HNF4A, HOXC11, HOXD9, JUNB, KLF6, LPAR1, MEOX2, MITF, MYOD1, NR4A1, PASD1, POU5F1, SATB1, SHOX2, SOX14, TFAP2A, TFEB, TGIF1, TLE1, YAP1

Column: 41598_2025_86694_MOESM1_ESM.pdf-110-shRNA
Genes (29): ATP1A1, CHMP2A, CIMIP1, CNOT12, COL8A1, CSRNP1, EMP2, FYB1, GSK3A, HDAC2, HOXD8, MAP1S, MED12, MRS2, NCF1, NF1, POFUT1, POTEB, PRKACB, RPL6, RPP21, SDR42E1, SFPQ, SNRNP40, SPOCK3, TFDP1, THNSL2, VCX3A, ZNF606

Column: 41598_2025_86694_MOESM1_ESM.pdf-111-KLHL10
Genes (51): ADAP2, AHDC1, ARIH1, AXL, BCL2L1, BEND5, BRMS1L, CARD9, DNAJC5B, ESRRG, FBP1, FGF6, FGR, FOS, FOXP2, FRS3, GAB1, HAND2, HCK, HEY1, HEY2, ICAM3, ISX, KCTD17, LCK, MAFB, MECP2, MEIS2, MLYCD, MPPED1, NECTIN1, NFE2L1, NR4A2, OLIG3, PI16, PSMC5, RAPSN, RIT1, RIT2, SAMD4B, SATB2, SLC35A4, SP6, SQSTM1, TP53, UNC45B, VPS28, WDR5, WWTR1, XBP1, ZNF423

Column: 41598_2025_86694_MOESM1_ESM.pdf-112-FOXJ1
Genes (51): ADCY9, ADORA2A, ARHGEF2, BTK, CHGA, CRK, CRKL, CRX, FGFR2, FXR2, GPBAR1, GPR3, GPR4, HTR2C, IFNA10, IQSEC1, KLHL2, KLHL3, KLHL34, LPAR4, LYN, MAP3K14, MAS1, MCF2L, MYF6, NANOG, NF2, PCDHGB1, PRKACA, PRKCE, PURG, RAPGEF4, RASGRP2, RASGRP3, RHOBTB2, SAMD4A, SIM2, SP8, SPATA13, SRC, TBC1D3G, TEKT5, TEX11, TRAF3IP2, TRIM50, TRIM62, TYRO3, USF1, VAV1, WDR18, ZNF503

Column: 41598_2025_86694_MOESM1_ESM.pdf-113-ATAD1
Genes (12): CCDC150, CYP2E1, EIF4H, F3, KCTD1, MAGEA9, NASP, PPP1CA, RGS11, SLC4A2, TNFRSF13B, TPI1

Column: 41598_2025_86694_MOESM1_ESM.pdf-114-Unnamed_0
Genes (45): AKT1, APOE, CALM2, CCND1, CD4, CD44, CDH1, CDH2, CDKN1A, EGF, EGFR, ENO1, ENO2, EPO, ERBB2, ESR1, FTH1, GAPDH, H3-3B, IFNG, IL1B, IL6, KNG1, KRAS, MAPK1, MAPK14, MAPK3, MNX1, MYOD1, NOTCH1, PDGFRB, PIK3CA, POMC, PXN, RAC2, RB1, RNASEH2A, SOD1, SRF, SST, STAT3, TGFB1, TP53, TYR, VCL

Column: 41598_2025_86694_MOESM1_ESM.pdf-115-PIK3CB
Genes (51): ACTB, ACTG1, ADCY2, ALB, ALPG, BCR, BRCA1, CALM1, CALM3, CASP3, CDC42, CDKN2A, CRK, CTNNB1, CYCS, DNAH8, DNMT3B, FGF1, FN1, FOS, GRB2, H3-3A, HRAS, HSD17B6, IGF1, INS-IGF2, LEP, MAPK8, MBP, MET, MTOR, NOS3, PIK3CG, PKN1, POLE, PRKN, PRL, PTGS2, RAC1, RAC3, REL, RET, REV3L, SHH, SMAD3, SMAD4, SRC, TSPO, UBC, VAV1, ZHX2

Column: 41598_2025_86694_MOESM1_ESM.pdf-116-NES
Genes (26): ALPL, ALPP, BDNF, CD40, CKAP2, CXCR4, ELAVL1, FGFR1, FGFR2, FYN, GCG, JAK2, JUN, MMP9, MYC, NGF, NRAS, PAX3, PCNA, POLA1, PTEN, RELA, TGFBI, TNF, UBA52, VEGFA

Column: 41598_2025_86694_MOESM1_ESM.pdf-117-Gene_WM278
Genes (46): ABTB2, ACAN, ACP6, ACSS1, ACTA2, ACTG2, ACTN2, ADAMTS5, ADORA2B, AHCYL2, AK5, AKR1C2, ALCAM, ALDH1A1, ALDH2, ALDH5A1, ALDOC, AMIGO2, ANGPT1, ANGPTL2, ANGPTL7, ANKRD12, ANLN, ANO4, ANP32E, ANPEP, APOC2, APOD, ARHGAP6, ARNT2, ASPM, ATRX, AZGP1, B3GALNT1, BAALC, BASP1, BCAN, BCL2A1, BDKRB1, BDNF, BEST1, BEX1, CLMP, GRK3, PRRC2C, PXYLP1

Column: 41598_2025_86694_MOESM1_ESM.pdf-118-BFSP1
Genes (51): BHLHE41, BST2, BTBD10, BTBD16, BTG2, BUB1, C10orf90, C1S, C3orf70, CACNA1A, CAPG, CAPN3, CASP8AP2, CCDC88A, CD200, CD59, CD74, CD9, CDH1, CDH13, CEACAM1, CENPE, CENPF, CENPV, CEP128, CEP152, CEP55, CFH, CHRDL1, CKAP2L, CKB, CKS1B, CLCN5, CMBL, CNIH3, CNTN3, COL14A1, COL16A1, COL22A1, COL3A1, COL4A5, COL5A1, COL6A3, COL9A1, FDCSP, HENMT1, KIAA0930, MIS18BP1, MMS22L, SLC18B1, SMIM3

Column: 41598_2025_86694_MOESM1_ESM.pdf-119-COLEC10
Genes (49): CCN1, CCN2, COLEC12, COPZ2, CORO2B, CPM, CPN1, CPPED1, CPT1C, CPXM2, CRYAB, CRYL1, CSPG4, CTSZ, CUBN, CXCL1, CYB5R2, CYP27A1, DAAM2, DCT, DDX43, DEK, DEPDC1, DEPTOR, DHRS3, DIAPH3, DIP2B, DLGAP5, DLL3, DNAH9, DNER, DSE, DST, DTL, DUSP23, E2F7, EBF3, ECT2, EDA2R, EDIL3, EDNRB, EFHD1, EFR3B, EGF, EGFR, EGR3, EIF5B, ELOVL2, ENPP2

Column: 41598_2025_86694_MOESM1_ESM.pdf-120-ENSG00000188
Genes (51): ADGRG1, EPDR1, EPHA3, EPHX2, ERBB3, EZR, FABP7, FAM167A, FAP, FARP1, FARP2, FBXL16, FCGR2A, FCGR2B, FCRLA, FEZ1, FLRT2, FOSL2, FREM2, FST, FSTL5, FXYD3, GAB2, GALC, GALNT5, GAPDHS, GAS1, GAS7, GASK1B, GBP2, GDF11, GDF15, GHR, GIMAP2, GLIPR1, GNG2, GNG7, GOLGA4, GPC4, GPC6, GPM6B, GPNMB, GPR155, GSTT1, HAPLN1, HIF1A, HLA-B, NIBAN1, RETREG1, RFLNB, TAMALIN

Column: 41598_2025_86694_MOESM1_ESM.pdf-121-HLA-DMA
Genes (49): HLA-DMB, HLA-DPA1, HLA-DPB1, HLA-DQA1, HLA-DQB1, HLA-DRA, HLA-DRB1, HLA-DRB4, HLA-DRB5, HMMR, HOXA11, HOXB13, HOXC13, HSPA12A, HSPA1A, HSPA2, HTRA1, ICAM1, ID3, IFITM1, IFITM2, IFT74, IGFBP3, IL13RA2, IL24, IL31RA, IL6, INSR, IRS1, IRS2, ITGA1, ITGA10, ITGB1, ITGB3, ITGB8, ITIH5, ITIH6, ITPRIP, JPH1, KAT2B, KCNE4, KIF14, KIF18A, KRT27, KTN1, LAMA4, LAPTM5, LARGE1, LCN2

Column: 41598_2025_86694_MOESM1_ESM.pdf-122-LOC100290966
Genes (43): LOXL4, LPCAT2, LPXN, LUM, LY96, MAF, MAGEA4, MAGEB2, MANSC1, MCF2L, MCOLN2, MCTP2, MDK, MDM2, MFAP2, MGP, MGST1, MIA, MICAL2, MID2, MKI67, MLANA, MME, MMP1, MMP8, MPPED2, MRAS, MRC2, MRPS6, MTUS1, MUC15, MX2, MYOF, MYOZ2, NANOS1, NCAM1, NDC80, NEK2, NEK9, NFATC2, NFIA, NHLRC3, TMT1B

Column: 41598_2025_86694_MOESM1_ESM.pdf-123-NINL
Genes (50): NLGN4X, NRCAM, NRIP3, NRXN3, NSUN5, NUF2, NUPR1, OAS1, OLFML2B, OLIG2, PABPC4L, PAPPA, PCDH1, PCDHB16, PCDHB5, PCDHB6, PCSK5, PDE4DIP, PHGDH, PHIP, PHKA1, PHLDB2, PI15, PIR, PLA1A, PLAGL1, PLAT, PLCB4, PLEKHA5, PLEKHB1, PLK4, PLN, PLOD2, PLP1, PLXNB2, PNMA8A, PNPLA4, POSTN, PPIG, PPP1R14C, PPP1R3C, PRDM7, PRDM8, PREX1, PRKCD, PRR4, PRSS23, PRSS33, PTEN, PTGES

Column: 41598_2025_86694_MOESM1_ESM.pdf-124-PTGS2
Genes (49): PTN, PTPRN2, PTPRZ1, PYCARD, PYGB, PYROXD2, RAB17, RAB31, RAB7B, RAD51AP1, RARB, RASSF2, RASSF8, RBM25, RFTN1, RGS1, RGS2, RHBDF1, RIPK4, RNF128, RNF175, RNLS, RPS23, RPS4Y1, RRAGD, RUNX3, RYR2, S100B, SAA1, SAT1, SATB1, SCG5, SCIN, SCRG1, SDC1, SDC2, SEMA3B, SERPINA3, SERPINB2, SERPINE1, SERPINE2, SFRP1, SGCD, SGO2, SHANK3, SHROOM4, SLAIN1, SLAMF7, SLC14A1
